Paper: PMC8774270
Gene lists read by software from the paper's tables and supplementary files (Rummagene). Names were converted to human gene symbols, whatever the organism studied; row order is not kept.

Column: cells-11-00275.nxml--Gene
Caption: To date (13 January 2022), 29 loci (**Table 1**)  Genes associated with human MCPH (January 2022)MCPH1WDR62CDK5RAP2CASC5 (KNL1)ASPMCENPJ (SAS-4, CPAP)STILCEP135CEP152ZNF335PHC1CDK6CENPESASS6 (SAS6)MFSD2AANKLE2 (LEM4)CITALFY (WDFY3)COPB2KIF14NCAPD2 (CNAP1)NCAPD3NCAPHNUP37MAP11 (TRAPPC14)LMNB1LMNB2RRP7AAKNA
Genes (22): STIL, NUP37, CEP152, MCPH1, NCAPD3, PHC1, ZNF335, RRP7A, WDR62, ASPM, NCAPH, LMNB2, KIF14, AKNA, CDK5RAP2, CEP135, LMNB1, MFSD2A, CENPE, CIT, COPB2, CDK6
